Paper: PMC8282538
Source: Rummagene, which extracts columns of genes from supplementary tables. Genes are given as human symbols even where the study used another organism, and not in the table's order.

Column: mmc3.xlsx-HHcy-suppressed_pathway-network-Unnamed_1
Caption: Multimedia component 3
Genes (18): RRM2, NCAPG, NUF2, H2AC21, H2AC14, KIF20A, SPC24, LMNB1, KIF15, H2BC12, PRC1, KNL1, H2AC15, SPC25, CCNB2, H2BC14, CCNA2, MYBL2
